Paper: PMC9410543
Source: Rummagene, which extracts columns of genes from supplementary tables. Genes are given as human symbols even where the study used another organism, and not in the table's order.

Column: ppat.1010543.s008.xlsx-T_Shirasaki_et_al_Table_S1-Gene_name
Caption: suggesting they interact directly or indirectly with the C-terminus of EPN-pX (Fig 4A and **S1 Table**)  Proteins identified by LFQ proteomics as >2-fold enriched in EPN-pX precipitates.(XLSX)  Click here for additional data file
Genes (351): GLUL SEC31A ALDOC SLC25A4 HLTF STRN S100A11 ZCCHC17 IMPDH2 LAMTOR2 EMD PDXP LYZ SOD1 TCEA1 PRKD3 FAF2 GSTK1 RBM17 TIAL1 MYO1C TMED9 ATXN10 USO1 CCDC124 ACP1 NF1 ELP2 VDAC3 ACBD3 FIP1L1 SRPRB NPM3 PSMB3 CHTOP DBT IWS1 EWSR1 DCD WDR33 WDHD1 VIM HMGCL ACSL3 SPCS2 UBE2K RFC3 DOCK11 DCUN1D5 PTPN1 DHRS7B BCKDHA MTCH2 POLD3 PLIN3 DYNC1LI2 COX6C TMPO GAK PMPCB LRRC15 SEPTIN11 SPTLC1 GATAD2A UFL1 NASP ENO2 SMN1 BZW1 MYO1D TRMT1L H2BC21 NUCLEOLIN HSPB1 PSMB6 TRIM21 EIF4H AHNAK ACADM RBBP6 SART1 RPRD1A RAB35 PDCD6IP LGALS7 DFFA BZW2 RTN4 STRN3 RALA ITPR3 IGF2BP1 DNPH1 TAGLN2 LRRC40 VSIG8 PTGR1 LMNA NDUFA13 MAPK3 UACA SEC24A CHORDC1 RAB3GAP1 ABHD10 SCYL1 UTRN PAPOLA MTX1 S100A8 TMED2 HACL2 ZRANB2 FGB HNRNPA0 WRNIP1 SYMPK MCU ORC2 CPD AGL HDGF DNM1L AIMP1 GLRX3 RAB10 RPS6KA1 TRAPPC8 PTBP1 ARHGEF7 GMPPA DYNC1LI1 RPA1 TGM2 UQCR10 PMPCA NUDC ATP1B1 PPA2 PHGDH ZNF346 GMDS MLF2 PSME2 ANXA7 DNAJB6 PI4KA RABL6 S100A9 PSIP1 FAM50A GOLGA2 PYCR2 GNB1 BANF1 RPA2 RAC1 TRAF2 GNAS VAMP2 GEMIN2 NDUFB9 WBP11 PSAT1 AFDN ANXA11 ALDH3A2 VTA1 JUP GSTO1 MAPRE1 GNE HTATSF1 PSMB7 FAM162A PPP1R7 PKP1 PSMD14 ACOT9 ALKBH5 ACADVL CNN3 MPI DNM2 INA SSR3 RBMX BCKDK MTOR DCTN2 SBDS APPL2 RAB6A MYO1B ISOC1 PCM1 VDAC1 PAFAH1B3 SREK1IP1 MCM6 PRDX1 WDR77 DYRK1A FH PSPH TP53BP1 GBF1 NAXE PEX5 PDHX SAE1 CD2AP ENAH RABEP2 ITCH SUCLG2 HIP1R UBXN1 LRPAP1 APEH RPS6KA3 NIPSNAP2 CASP3 H3-3B CLIC4 NCAPH EIF4B LIMCH1 CEP170 BAG6 PCYOX1 ADRM1 BST2 PANK4 UQCC1 PSMB4 MTX2 UROD SF1 NUSAP1 NOP14 KIFC1 CTPS2 GNAI2 SF3A2 ACOX3 DSG4 DSG2 TMEM109 HLA-C SPCS3 LMNB1 ACAT1 TMED7-TICAM2 FHOD1 PSME1 PTPN23 LANCL1 FAHD2A SEPTIN7 MED23 HP1BP3 PREB TXNDC5 KAT7 TOMM70 TBC1D9B GIGYF2 SNRNP27 MFAP1 NES MAPRE2 ANP32A KRT18 DCPH1 RANGAP1 SERBP1 CSTF1 LEO1 MAT2B HAGH FMNL2 L2HGDH CHD1L CTTN EIF2B5 RPA3 CALD1 CLPP CHCHD3 ASS1 LYN AIMP2 SH3GL1 GNB2 SFN PRDX2 CD59 PTMA SERPINB3 VRK1 ARHGEF12 DCAF7 EIF4G3 RIF1 TUBA1C MRC2 SLC25A24 POLR2A RRP1B MYO5B ADK ALYREF FUS ARFIP1 MPRIP SUGP2 SEC23IP ILK TP53 EHD1 VAPA CALM2 COPE IST1 TMX1 AP3B1 ALDH7A1 UBA2 LMNB2 BCAP31 TES SPAG9 PELO TOR1AIP1 ERLIN1 CLIC1 SARNP RFC2 CDC73 GSR RAI14 PNP RTRAF PPIL4 COPS4 SUGT1 GRHPR IMPDH1 GNG12 MTDH
